Source: Rummagene, which extracts columns of genes from supplementary tables. Genes are given as human symbols even where the study used another organism, and not in the table's order.

Genes (42): APOBEC3F, RRN3, TPD52L1, GJA1, SERPINB2, SPRED1, NEFM, IL1A, HAS1, IL24, SCRG1, PCK2, CXCR4, CXCL3, NFE2L3, CARD9, SLC1A7, CSF3, KITLG, IL17RD, SOCS4, LIMS2, MYH11, CACNG8, KRT7, TGM1, CLIC3, NKAIN1, ADSS2, CTAGE1, GLI1, ABCG1, NPR3, ZNF467, NPTX1, CCND1, PITPNC1, FUBP3, TFPI2, PCSK1, MMP3, TMTC3
Column: 109_2012_Article_904.nxml--Gene_ID
Caption: (Agilent Technologies, Redwood City, CA, USA; n = 2) or the Affymetrix Human Genome U**1**  Most significantly differentially expressed genes in response to LTC4 (1 μM) in LPS-primed human coronary artery SMCs (sorted by fold change)CSF3IL24SERPINB2NEFMGJA1IL1ACXCR4TFPI2CCND1CXCL3ABCG1HAS1MMP3PITPNC1KITLGFUBP3NPTX1PCSK1ADSSNPR3SPRED1NKAIN1SOCS4TMTC3CACNG8RRN3APOBEC3FNFE2L3MYH11SCRG1TPD52L1CARD9CLIC3KRT7PCK2CTAGE1GLI1SLC1A7TGM1IL17RDZNF467LIMS2

Paper: PMC3438394
